Gene lists read by software from the paper's tables and supplementary files (Rummagene). Names were converted to human gene symbols, whatever the organism studied; row order is not kept.

Genes (2347): HS3ST4, ENTREP1, SFRP5, FBRSL1, ECE1, RCBTB2, CD200R1, DGKA, ARF5, FAM186B, UBE2D1, FBXO33, KCNH3, ERVFRD-1, SLC34A1, LRRC41, RGS9, TIGD7, ARL8B, SLFN5, NPTX2, DLGAP2, RMI2, ADCY7, ANKH, GPX1, C1orf122, MAPKAPK2, VAX1, TRPC7, PWWP2B, DHX16, TAMALIN, GRIK4, EDN2, DCUN1D5, AGPAT3, MS4A7, MELTF, RIPOR2, USP10, PACS1, WRAP73, EIF2AK4, CTDNEP1, SCN5A, TGFBI, SPNS2, TBC1D1, GFPT2, PITRM1, PATZ1, SCRIB, TLE1, EEF2, EVC2, SOX10, FAM184B, CELSR1, IRF8, ADD3, PCNX2, SKOR1, HEATR3, PRRC2A, COPZ1, MYO7B, MAFG, NGFR, NHSL1, CSNK2A2, SLC15A3, ST8SIA2, VRK1, RPL28, KLHL31, SEC23IP, PRDM2, GALNT2, SORBS1, SGCA, UBAP2L, ENOX1, GLP1R, PRKG1, TP53AIP1, ZFYVE28, P2RY12, PSMC1, TXLNA, HNRNPA1, ZBTB45, BCAR3, ZNF256, STAT5B, ANKRD31, NADK, TMEM51, ARPC1A, P2RY6, SLC24A3, TNXB, TACC1, NHERF1, C17orf58, NCK2, CHFR, DRD1, FBXO34, SPIRE2, NRG3, SFT2D3, MIER1, TRAF3, PRRX2, SPECC1L, CASQ1, CECR2, SLC6A3, TBX3, TUBB, TGFBR2, EIF3B, FOXC1, TESC, SLC39A14, UBR5, SLC19A1, UBA3, RAMP2, SPATA31G1, TMEM218, SEMA6B, THBS1, SASH1, SPSB4, LIN7A, WBP1L, TCP11, DENND2B, KIF5C, NLK, MIDEAS, AGAP1, TOLLIP, TRPC1, NFATC1, TERT, KBTBD11, CCT7, ZFP36L1, FAM13A, SLC25A30, KCNIP3, RADIL, KCTD14, PMPCA, KCNH2, TENT5C, ETV4, NLGN1, HSD17B12, CD72, TRMT2A, CLEC11A, FGF6, STARD13, POU2F3, ZNF709, ZG16B, TBPL1, MDGA1, LSP1, C4B, ZNF598, TRIM2, EXOC2, TOP1MT, UAP1L1, CNBP, TSPAN4, PTCRA, TIGD5, ATP9A, MLLT1, SPON2, ANKRD33B, TGM2, SRRM4, CWC27, CYFIP1, RNF157, HLX, SYTL1, ZDHHC8, AHRR, NCOR2, BEST3, GPR20, RHCG, GJD3, ZNF423, CSRNP1, GOLGA4, GRAMD2B, C17orf67, CLEC14A, CCL25, LGALS1, BEND5, INTS1, UNC13D, ARHGAP39, CSGALNACT1, ABCB8, ATXN7L3, DBNDD2, CXXC5, TGFB2, PSME3, PLEC, TTLL9, VAV2, PITX2, LPCAT1, WASHC2A, FNDC3A, CYTH4, GNG12, S100A2, TEAD3, MYBL1, MRPL22, RASSF10, CLEC9A, TSPAN17, TRIM65, PKNOX2, ZNF729, MRPS15, CD84, FAM169A, TRPC4AP, COLEC11, TNFRSF8, DOCK1, KIAA0232, IL10, DHRS7C, MAFF, INPP5D, SIGIRR, PLA2G4C, ALDH5A1, SLC35E1, MAP2K3, FAM76A, GCNT3, SBK1, DCK, MAP2K1, IP6K1, CCR7, MYBBP1A, CASZ1, GRIK3, PLEKHA6, SLC28A1, AMZ1, ENPP2, ZBTB20, LY6G5C, PLLP, SRSF1, ATP8B4, RGS1, CD47, CCDC57, HUS1B, IFNL2, IFT38, COX6A2, ISG20, ETS1, CHADL, RPS18, APOB, VAC14, SP7, PURA, ZC3H12C, TRIP10, PADI1, SAYSD1, GPR35, PDLIM5, CCL16, ANKRD40, RASEF, SCN4B, KLHL21, PAQR7, NADK2, ZZEF1, RPS6KA4, MUS81, IL6R, SLC6A12, HIC1, PPP1CB, SUCLG1, STAT6, CTSD, MAST1, SPATS2L, MRPS22, TMEM184B, PPP1R1B, HLA-DMA, SLC25A42, UBE2V1, ADHFE1, UNCX, ESR1, MGAT5, CHD7, TAF1D, MTURN, MSI2, BTBD16, WWOX, UNC13C, FTO, OR2B6, CC2D2A, NCEH1, STMN1, WNT9A, SOX7, PRPF8, NPTN, KLF17, TBC1D5, DCTN4, TFDP1, NFE2, GNGT2, ATL1, MED24, BTF3, PCSK2, TNPO2, TTLL10, PDE4D, ZNF266, PLTP, NKX2-2, NRXN2, ARHGEF10, DDR2, CCDC88B, STAT5A, CYRIB, CR2, EVX1, MNT, MACO1, CPSF2, OLIG1, UNK, NPAT, EGFL7, ZBTB46, KMT5A, NYNRIN, PNKP, CHST11, SPSB1, UBE3C, PKDCC, RACK1, CFAP46, SIX3, CCNO, MYCN, SLC9A1, MYOM2, HK1, HACD3, MLNR, ANGPT2, SAXO4, GMDS, SLC16A7, HEPACAM2, KCNAB3, LRP4, PTK7, UBASH3B, FOSB, TNS1, KDM6B, CDH15, RAB26, STX1A, IGSF8, HFE, RUVBL1, SH3PXD2B, FGF11, VWA1, ITGBL1, LZTS2, CAMTA1, KIF3C, EMILIN1, ABLIM2, ZNF771, FBXO25, IL18RAP, TCF7, KDM4B, DDHD1, BRSK2, MDFI, FAM76B, TMEM131, FRMD4A, KNDC1, AP3B1, CCN5, EYA4, ST8SIA1, OTOF, HMHB1, STEAP2, TRERF1, EPHX1, TARBP1, TGFBR3, TCEA2, FCRL6, ZFP36L2, FBXL22, PARP15, BCL2, ZIK1, SPAG6, KLF2, TRMT44, AMN, SPMAP1, BATF3, SIL1, CPEB2, MYL4, MAN2A2, HTRA2, LRP5, P2RX7, SKI, NPEPL1, KLC2, JAG2, PPFIA3, CORO1A, ITGA5, REST, MAFK, CLASP1, CLK2, RAX, TBXT, PCYT1A, HIC2, OGFOD1, PRDM8, SLCO4A1, MARK4, HLA-F, NDUFS1, DCTN6, TMEM235, PTGR1, KLHL29, ARHGDIA, CUTA, HINT1, GHSR, MIB2, CCDC177, PLXND1, ZNF385A, ZCWPW1, C16orf95, COXFA4L2, TXNL4A, CD38, CRTAC1, THAP11, CCDC88C, LRIG3, TSNARE1, PCDH1, DMAP1, CALD1, ELN, CDK6, HOXA7, HRC, CBR3, DAB2IP, C1QTNF8, CBX7, COL23A1, MSX1, KAT6A, PAK6, SOST, CHD9, S100A6, LPAR2, NRP2, CARD10, HAPLN2, ELK3, RASL12, GPD1, DUSP5, LY6H, MARK2, NTNG2, PALM, ANK3, NACAD, DNTTIP1, RILP, TSLP, FGFR3, PIK3CG, ZKSCAN4, P4HB, TNF, ARHGEF16, INSIG1, LINGO3, SLC67A1, ATG16L2, FES, NIBAN2, PPFIBP1, XKR4, ARID1B, RIN1, PRKCZ, BIRC6, ATG4D, MICAL2, LPO, C12orf75, SKAP1, INHBB, HPS4, C2orf15, CARD11, RPL38, MEX3D, C1orf21, DNAJB12, EIF4G1, DMTN, MMP14, DDX21, HS6ST1, POLR3GL, PRR5, LRRN3, PTPRF, MACROH2A2, SNRNP70, HES1, MFHAS1, CDON, MICALL2, TNNI2, SHFL, TMTC2, ARHGAP21, GALNT17, PIK3R2, PIGZ, TENT4B, BEAN1, CCND2, HOXB9, ZNF239, FOXD2, MGMT, MUC6, CTTN, TRIM31, ATF3, DNAJC11, BAHCC1, ZNF205, PER1, S100A3, C1QTNF7, RASGEF1A, POP4, ST3GAL1, RABGAP1L, LIMA1, RGL1, TBC1D13, BARHL2, ZNF397, ZFPM2, ARHGAP27, DUSP8, IGF2BP2, FOXK2, CYRIA, ZNF292, MAP6D1, SCAMP2, CELF2, SIAH2, UACA, LOXL1, MGAT2, PDAP1, ICA1L, CLEC3B, NPM1, NSMF, FKBP5, CHD4, FER1L6, PRSS36, CMC1, GNB5, ITGB1, HOXA2, COX4I1, LMAN1L, TIFAB, KLF6, ST6GALNAC3, ZCCHC2, ZNF827, RHBDD1, CCN2, LPAR1, EPHA4, EML3, ACSL6, ALDOA, LARS2, DLST, PDE1A, KIRREL3, IKBKE, COL14A1, TUT4, TBC1D9, AIFM3, NOD2, NFAM1, TRAPPC9, TXNIP, ABHD2, SAMD3, PCDH9, CCDC71L, GALNT5, RAB7A, SVIL, SLC45A1, GSE1, ZDHHC1, LMAN2, CHCHD2, GSTM4, KIF1C, HEXD, CXXC1, TSPAN14, TMEM132E, ATAD3A, ITGAL, MAF, C1QTNF1, ASB1, LMO2, EHD3, PVALEF, B4GALT2, RGS20, PLAAT5, CSNK1D, SPTLC3, SGPP2, SNAPC5, ACVR1C, KAT6B, CDC42EP3, RPN1, KCNN4, CSF2RB, TFEB, SDC1, TMBIM1, TENM4, PDC, ZFPM1, ACLY, TFB2M, AK4, DOCK9, BRCA1, COMMD10, ZNF395, TTC34, HERC5, RCOR1, USP44, CYP1A1, PISD, CLDND2, BIN1, MYO18A, LARGE1, PXN, RGS22, BLOC1S2, SHROOM3, SLC44A5, LTB, CEP170B, RNF44, NFYC, MRPL20, FBXL18, SWT1, GAL3ST2, MTG2, CCT6A, BST2, ARHGEF19, FAM20B, USP3, SGK1, TDRD9, TBCD, PIK3CD, AQP12A, SHC1, ICAM2, CTBP2, HMGN3, ORMDL3, GIMAP8, CCDC71, ZNF536, ADGRG1, PITPNM2, EML1, RAB3B, GRHL3, PYGM, CLUL1, RAD51B, CLXN, RIPK4, CLSPN, FYB2, KBTBD12, TRABD, TAFA3, SPEF1, ADAMTS8, OSGIN2, GRM5, COL6A1, MFAP3, SEPTIN9, UBALD2, CREB3L2, MAL2, CABP7, RNF207, CDKN1A, NSL1, DPH6, MBD3, PRKCA, EDN1, SOX18, NUDT19, TMTC3, WIPF3, JAZF1, CLCF1, PANK4, KALRN, CFAP92, NDUFC1, ASIC1, NOTCH3, KDM1B, MYH11, CAMK2B, MCPH1, ADRA2A, SELPLG, ZNF724, NAV2, LEFTY2, SRCAP, TBC1D24, SIAH1, ANO1, KATNAL2, YPEL3, RFXAP, HAS1, GALNT9, JPH1, NFATC4, TBXAS1, TTC7A, BMP6, DLX4, ETV5, C11orf86, CRIP2, MNMIP1, C1orf198, FOXJ3, SYT13, ZEB2, ZNF718, PDHX, MAMSTR, ZNF511, IFT56, USP19, CORT, MRPS27, DLGAP4, PRDM11, AP4S1, LDB1, SPON1, ANP32B, LRAT, SMAP2, CBX5, NKX2-3, C10orf90, CABIN1, C2orf42, B2M, UVSSA, TECPR1, HDAC7, PLAGL1, B3GNT8, EXT1, AUTS2, GLYATL1, ZSCAN4, CRY2, CCN1, DLC1, ZNF365, RO60, CDHR1, PAM, COG5, DDX39B, RPS15A, STPG4, TMEM132B, OLIG3, CDH4, PABPC4, RIN3, MUC2, SRRM3, NTSR2, RXRB, MN1, RPS6KA2, WDR81, ARPP21, U2AF2, NR2F6, SPINT1, STK39, ZNF747, TAFA2, FAM171A1, SLC43A1, TREM2, PLPP3, ALG9, MYH9, VRTN, KCNQ1, HAP1, ABCB10, ZNF19, MIIP, CHCHD10, GATAD2A, SOX6, SERINC5, TMEM97, NIN, RNF122, CPEB3, ITGB7, SLC1A5, IGF2BP1, CDH5, ALDH3B2, RGL3, COL18A1, RASGEF1B, TPST1, PEX14, LHPP, PTP4A2, RFX3, INPP1, NPR1, HNRNPUL1, HNMT, KHNYN, CPEB4, LGI2, CHCHD6, EPB41L1, MGAT4B, SEMA3B, SLC35H1, HUS1, TIMP2, CHSY1, PCDH17, TPM3, ARHGEF2, JMJD6, ARMC9, RAPGEF1, MUC5B, SRGAP1, MAN1C1, TBX20, PAX1, ECHDC2, PARD6G, MRPL23, SPOCK1, DNAH1, CLDN14, GAB1, TUBG2, SEPTIN8, SEMA3C, RFC3, TAS2R38, STMN3, MYORG, GATD3, CSK, TUBGCP6, OGFOD3, PTCH2, CFDP1, TPRG1, IDUA, CARS2, RBM20, KDM4C, TBX18, VPS37C, ADORA2A, ZNF688, PLA2G2F, KCNAB2, ARRDC2, PHACTR1, SLC44A2, NEURL3, VPS13D, FGFR1, SBNO2, CIROZ, PSMA7, MFSD1, ROBO3, TSEN34, PLXNA2, TMC6, HAND2, BOP1, TNRC6C, HDAC4, SERPINF1, RAP1GAP2, CYB5R3, NEDD9, NKAPL, E2F1, ATF4, OSTN, GPM6A, CD6, NOL4, IFTAP, GALNT10, POMP, PYROXD1, BICRA, PRDM6, SERPINB1, AGRP, CCDC24, PFKFB3, SF3B3, CFAP69, LMO3, SEPSECS, TSHZ3, RABEPK, MESP2, RGS10, CDH23, ETNK2, TNN, METTL26, SIN3B, P4HA2, NEK4, LPAR5, TNK2, SLC1A7, GTF2H4, XXYLT1, ACSM1, MRPL49, MAP4K2, TMEM242, NCOA1, MAP3K9, SLC16A12, STC2, SUFU, MAP1LC3B2, ZNF764, TRAPPC11, KIFC3, TRIM67, RNF167, PRR35, RNF216, RIN2, LGMN, ZNF503, PKN1, ITGA2B, PPP1R37, TECR, SLFN13, EHBP1L1, CALN1, RASSF1, ABHD17A, CNNM2, FSTL1, PRAG1, PIGV, WHR1, DBX2, TGFBRAP1, HK3, GPR68, PARN, DPEP1, PCGF3, LYPD5, PTK2, PHACTR2, SOX1, TBC1D10C, B4GALT4, IGFBP2, ZFP41, PROZ, RPS6KB2, METRNL, FGF23, MGLL, CHMP4B, TPM1, CASP8, MYL5, MRPS33, KEAP1, IL32, CIITA, GJA5, MNX1, CMTM7, ZFTRAF1, OCLN, RTN3, PLD2, MFAP4, ARHGEF28, GRAMD4, CELF6, FCHO1, PHLDA2, GLI2, MPV17L, OSCAR, SQSTM1, MFNG, MTA1, MAP3K13, AHNAK, STMN2, RPL22L1, KCTD1, SDCCAG8, TP53I11, PCSK6, TSPAN9, FMNL1, PPP1R11, TACC2, DRAM1, VPREB3, KLHDC2, RBM33, HIPK3, KIF5A, USP12, ACTA2, LPXN, ARHGAP18, RHOJ, PRSS22, DKK3, RALA, MSX2, RP1L1, RPH3A, KCTD15, CA13, ERMAP, USP29, DLK1, ABCA2, CYP19A1, SGSM2, C1QC, ADCY9, SPATC1, PTPRN, FRMD6, CRELD2, SSBP3, TSPO, APCDD1, NOD1, HMGCR, LMTK1, LRRC32, DENND2A, ANKRD24, MAP3K3, NEK6, NCR2, TRIM29, TLCD5, VDR, MCOLN3, ZNF678, GFI1, SUSD2, DCAKD, EPHX2, GLS, ABR, IFI16, RBM17, APLP2, HS3ST5, PDYN, CYP7B1, BTBD3, TACC3, PLCL2, CLCN6, SPOCK2, EFR3A, RPS27A, IGSF21, NGEF, BICDL2, PTPRJ, B4GALT6, SPATA13, ELOA, FOXP2, ITGB2, TAP1, REM2, HLCS, STOML2, ACTRT2, RIPK1, ZBTB22, SEMA4C, IQGAP2, SLC2A5, FOXC2, LEP, ARHGAP29, MYLK, SCNN1A, C19orf25, ELAVL4, ZCCHC14, TSKU, KCTD10, TNIP1, MGAT3, INSYN2A, TMEM256, EGFLAM, RAC1, SUSD3, CCR6, SIGLEC15, HSD17B8, PSD3, HOXB2, C2CD4A, NR1I2, RHOD, INSC, CPLX1, OR2H2, LRP8, PSMB10, GSX1, CFL2, PHF20, FGFBP2, IL10RA, RGS8, ATP11A, GLB1L3, C1orf115, AGTRAP, NELFB, ENPP5, ADGRA1, TUBGCP2, TACR1, MARVELD1, FOXK1, MAP3K1, GPN3, C14orf93, BUB1, PRDX2, TP53RK, LRRC8D, PRELID2, ZNF704, TNFRSF1A, ATAD3C, MKX, SSH1, STXBP5, PNPLA2, KIR2DL4, NPBWR1, PASK, LY9, AMOTL2, IKZF3, TEAD1, KCNQ2, IFFO1, CIZ1, BTLA, MRPL58, BMP4, MIEF1, DLGAP1, DHRS7, RUNX1, FLYWCH1, CERS2, TOX, SYMPK, ACVR2B, SP3, SLC27A3, TJAP1, IL1R1, ELF3, VIPR1, KLC1, GLIS2, GATA3, USP32, SLC25A37, TMX3, RMP64, TBC1D8, CTNNA3, HNRNPA2B1, SEC22B, PRDM1, FABP6, IRS1, ICE1, ASB3, MRPS18B, NRCAM, IRF2BPL, CRACR2B, LRTM2, MAPK14, ADPRM, GPR146, LOXL4, ARGLU1, NAP1L4, CDYL, MAPK8IP3, UNC5A, GABBR1, INF2, PIGT, FOXH1, VTI1A, DNM3, PTPRN2, NCLN, RAB43, PARP16, MACF1, CACNA2D4, AKAP8, CRISPLD2, CD28, ADIRF, CAPZB, FAM131A, INPP5A, TPO, LRRK1, TTPAL, MCC, IRAG1, CD59, TCF7L2, CHURC1, SIGMAR1, CHMP3, MYO1D, HYAL1, VWA3A, TBX4, PTBP1, GDNF, MTFR1L, RUNX1T1, EXPH5, ACOT7, CACNA1B, HGS, RUFY4, GAD1, NAA15, HOXB3, DHRS3, AVPR1B, ECEL1, HDAC9, ZC3HAV1, ZPLD1, GRID2IP, ALDH3B1, SAMD9, UTP6, DNMT1, NRP1, TRIM56, ADAM11, SDK1, CAMKMT, TAFA5, LTA, MIP, POLDIP3, ZNF425, RAB19, HYAL2, TBC1D10A, NMNAT2, TAF10, RBSN, PDE11A, UBE2G1, NR2E3, ATF6B, BCL6, TMEM63A, ARL11, IL22, TMPRSS2, VWA3B, SRF, PACS2, JMJD8, PI16, GPD1L, DCSTAMP, IRX3, CDC5L, WDR35, IL11, OBI1, ATG9A, TMEM17, DENND1C, AXIN2, SCHIP1, RD3, ASPSCR1, MRPL36, SEMA6A, PPP1R9A, GRB10, LEFTY1, GIMAP1-GIMAP5, PRRT4, GLO1, SDSL, SMIM20, CACNA2D3, PLCL1, RGS12, EPM2AIP1, ZBTB38, KRTAP5-5, ACOX2, PLPP5, SEC14L1, ALDH3A1, IER5, LMO7, CALCOCO1, ARHGEF1, PTMS, KLHDC4, SYNPO2, SMIM3, PTPN6, ABHD16A, KEL, VWCE, PNRC1, COPRS, GPR62, SV2B, DPY19L3, ROBO1, ARMH1, CLPB, HSF2, CEP72, VGLL4, EVI5, ZC3H12A, IL1RAP, TMEM177, TNFRSF1B, EPC2, ACTB, TMEM119, HSPA12B, SLC4A8, ESRRG, RASA3, VAPA, SYT16, PRKACA, ZNF3, TMEM201, LTBP4, TCF3, ACSF3, ADCK1, DAXX, HTR6, ID2, DUSP22, CDC42SE1, MDN1, ASS1, TRIO, GARIN5B, RBM8A, SFSWAP, CACNA1D, MTERF3, BCAR1, SUGCT, ZNF710, FXYD4, PDZRN3, NDUFAF6, ZNF469, PCDH12, CIDEB, SERTAD2, SDCBP2, WDR82, SPACA7, RPTOR, BACC1, CD5, WT1, PARP6, ZMIZ1, PAK4, ID3, ACSM3, PPP1R3B, FAM111B, PBX2, CDC14B, NACC2, CD2BP2, COLEC10, FRG2C, MYOC, CLNK, RAB34, FBRS, BICD2, NOTCH4, SORL1, NBR1, GPER1, AFF3, BMPR1A, VWF, NFIX, LRFN2, COBL, IL12RB1, METAP1D, PNPLA1, PAX2, SCOC, TLL2, SYT2, TRAF5, TMEM26, CD93, SPMIP5, JAKMIP3, ERI3, ZNF578, ARL4C, RBP4, FBXO31, CHLSN, PPP1R15A, DTX1, ACBD4, TNNT3, SCN1B, EPS8L2, NCAM2, ANKS1A, ACKR3, MARCKSL1, ARHGAP25, PIP4K2A, ICOS, PCSK9, STXBP4, DTNB, APC, TSC2, RPS19BP1, OPRK1, PIK3IP1, WFIKKN2, SIM2, RARA, ITGAM, DAAM2, CHN2, SHCBP1L, NR4A2, FYTTD1, MAN2B1, MMP28, PPP2R5C, EIF4A1, OTUD7A, MPP4, PRKAR1B, TM4SF19, COL2A1, DDIT4, NR1H3, SLC9A3, BGLAP, SAFB, KBTBD13, ABCC4, ARHGAP10, ZSCAN1, CD82, BMF, WDR25, BAIAP2, ALPP, EVA1B, PXDN, ERGIC1, PRORP, GPR3, AMPD2, DAPL1, CTDP1, MEOX1, CARD9, ITPR1, WDR11, CORO1B, RPS6KA1, CPAMD8, PTPN21, TNS3, STX1B, LPIN1, ANKRD30A, CLN5, RYR1, CHRNA5, FBLN7, CMIP, PPP1R27, ADORA2B, AHDC1, NHLRC4, DIP2C, ANPEP, CMSS1, PPM1L, CACNB4, SSPN, SRR, ANKRD11, RPL37, MEIS2, TOMM20L, PON1, CDK5RAP3, P2RX3, MED27, TCTA, DLGAP5, SIRT5, SNX31, EVL, ATP2B1, PRPH2, RAB32, APOBEC4, TRIP6, RSKR, GASK1B, RET, MTERF4, PRCC, PITPNM3, KLF16, BCL2L14, C1QTNF3, CDH22, BCL7C, SSR3, MLYCD, SALL3, ZMYND8, SIX1, ZNF362, EMILIN2, MKRN3, CTDSP1, USP4, FURIN, LILRB1, BACH1, THADA, PAFAH1B1, KAZN, TMEM131L, PPT2, PTRH1, ATL2, KCNAB1, TEF, RALGDS, VARS2, PIK3R5, ZDHHC21, PPM1B, COL5A1, RMDN1, ASAP2, RUNX2, TNFSF18, BORCS5, DOK3, ADO, SKAP2, SH3BP5, HOXA3, C2CD2, TLCD1, COMP, LETM1, THRA, EEF1B2, IGF2, PF4, WNK2, TANGO2, FAM180B, PPP2R2C, CLCN7, ZMYM5, DUOX2, TNFAIP3, ADCY2, PNMA1, ETS2, RPS6KL1, NT5E, OBSCN, BPNT2, NTHL1, ERI1, GRK5, ST3GAL3, NCF4, ZIC2, ACTA1, CHST15, CDC14A, PANK1, MPI, HIVEP2, DNASE2, CPT1A, ATP6V0A1, CABCOCO1, TMEM33, SNAPC2, ZNF696, TBX2, XYLT1, KCNJ5, TBC1D10B, SGMS1, HCRTR1, FKBP14, VWA7, TRA2B, HLA-B, ZNF474, TRA, MAD1L1, TEKTL1, IMMP2L, CAMP, CDK2AP2, KCNK9, DLG2, KLK8, FBXO17, BRD1, HHIPL1, NUDT14, VCAM1, SLC11A1, MEAK7, KITLG, GCNT2, SLC23A2, PPP1R35, TEKT5, ARL5C, LAMB2, C7orf25, CHL1, BRINP2, VENTX, AHSP, A4GALT, RAB4A, TUBB1, ULK2, GJA3, CCDC33, SPP1, SYT6, ATP6V0C, SREBF1, MKNK2, LIMD1, HM13, FOXA2, CACNA1C, KIF26B, PPP1R26, DCDC1, IFIT5, ARHGAP26, KCMF1, ZSCAN9, CUX2, CCDC172, SOAT2, MYLK3, PRSS23, GPX3, LRCH1, GDPD1, TBC1D17, KCTD20, LSR, DHX33, RIIAD1, PRRT1, ZBTB2, PRDX1, SMYD4, ALDH1A2, IFT88, DEFB132, GPATCH1, ZSWIM4, DENND3, ZIC4, IQCE, PFN3, POMGNT1, DUSP7, CRYBA2, RRBP1, MED13L, SHC2, MYO1G, LPAR6, ELOVL7, CNTNAP2, SNTG2, MCRIP2, CACNB2, HDAC10, HOXC6, NIPSNAP1, CYP2W1, PNPLA7, NAV1, LRP3, SLC52A3, KREMEN2, CDIP1, TTL, CCDC149, RTL10, KIAA0513, SLC17A9, TIAM2, DGKE, IFNL3, PTGES2, EML4, FAM131C, FLAD1, DSCAML1, SLIT3, KCP, RPL3, PSMG3, RELT, B4GALT1, MAPKAPK3, PTP4A1, CSNK1A1, COP1, PEX10, RORC, LAMTOR5, PCDH20, CD70, HERC3, GRM2, SYNGAP1, SMARCD2, CLIC1, ATXN2, ATP11B, S1PR1, HGF, IKZF4, CNOT11, FN3K, PDIA6, STRN4, RNF208, GET1, GPR65, CDK5, ZMIZ2, AKAP8L, OTX1, FMNL2, ZNF813, PPP1R18, NAXD, TMEM204, CNKSR3, TOM1L1, DMRTC2, CD248, SYNPO2L, TAPBP, SUSD6, CCNA1, CDC20, DNALI1, SLC6A15, DMBX1, PDGFA, PRRC2B, CSRP1, LARP4B, SLC25A22, VIPR2, IRAK2, ATF7, CFB, CACNA1I, DMRTB1, SERPINE1, JUP, ST6GALNAC5, EEF1E1, ZBTB4, ADARB2, GLIS1, DTNBP1, JPH3, CYP21A2, KLHL20, ZNF274, SLC7A4, PYDC1, C10orf95, TLE3, HNRNPF, CAB39, DDB2, TIPARP, CILP, CREB5, FBXL15, NUAK1, KDM2A, CHAD, TUBB2A, GPANK1, CSGALNACT2, GTF2IRD1, KIF26A, NAA16, EP400, GPR135, PTPN7, CBLB, TP63, SOX17, AGAP2, GRHL2, FGR, PIM1, SETD3, TMTC1, CTBP1, CHRNB3, APOC1, SEL1L, OTOP3, PPFIBP2, RFC2, PDZD7, SEC61A1, ZSCAN5A, C6orf120, TWIST1, IMMT, IFITM1, RTF2, ATP1B1, FOXB1, SYNGR1, SLC35F6, RESF1, NCAPD2, PIPOX, SLCO3A1, COL12A1, SLC2A1, PYGO2, LDB3, C8orf33, NMRAL1, CMPK2, RPS12, DOCK5, WNT3, GNG7, CAMK1D, ALPG, RAD1, GABRB3, COL13A1, RGMA, RNF175, GPSM1, WAPL, GNA12, LBR, SLC38A4, NAALADL1, CHML, NTRK1, COL4A1, RCN1, TEX29, PEMT, JCAD, TRIP12, SIX2, FIBIN, LRRFIP1, PDE10A, UBA7, RPA2, FXN, GPRC5C, QTGAL, DUS1L, ADSL, SACK1G, DNAJC5, TRMT5, PIAS1, DIO3, CHD3, PLEKHG3, MMP15, WDR7, GIPC2, SOCS2, BAG3, B3GALT4, MATN1, LMF1, FMOD, RPL37A, UPF1, STAU2, LPL, MRPS25, PDGFB, TMPO, CYP1B1, PDGFRA, ADPRHL1, SLC25A51, MSR1, ATP6V0E2, TTBK1, COL11A2, CPA6, SIRT2, BHMT2, GLRB, ZDHHC7, RLF, FADS6, SEC23B, RALGAPB, USP6, TRAF1, MAEA, OSBPL5, S100Z, WDR46, GRAMD1B, ARAP1, CRTC2, CCM2, CCND3, CAVIN1, ADGRL3, LPAR3, TFAP2A, NT5C1A, CBFA2T3, CCDC136, COL25A1, UQCC2, PLVAP, ODAD1, ZNF800, LONP1, CDH18, CDIN1, ITPRIPL1, NSD1, FOXO3, RPL35, TRIB2, LIPH, PANX2, SKIDA1, PIEZO1, TREX1, MTSS1, CABP4, NFE2L2, OLFM1, ATP5MC2, GTPBP2, EEIG1, QSOX2, ITPKB, KMT5B, RTF1, ZC3H3, TTI2, PLOD1, MLC1, XPNPEP1, HTR1D, ERRFI1, ATOH8, OSBPL6, MYO16, CEMIP2, TEKT4, TRPA1, HAGH, NOG, N4BP2L1, CNGB1, FFAR4, AP3M2, ATRIP, CHRNA6, LCK, MOB3A, CPA5, ANGPTL8, HOXB6, RIPK3, PGF, SGCD, DNMT3B, AFMID, FOSL2, RARG, GFPT1, DUSP15, LTN1, TLR6, TRIM52, PTPRS, TAS1R3, TRIM10, AGBL4, TMEM18, PRR5L, ABLIM1, ATG13, PELI2, KDM5B, KCNU1, LPCAT2, TUBA1B, SYT15, STT3B, ZFHX3, S100B, ARHGEF10L, KIF6, PAK2, ELF1, ZBTB7A, FAM178B, USP2, FAM47E, CCZ1B, RYBP, GPT2, PUS1, RNF20, SP140, NXN, ENPEP, SYTL3, KCNC4, IER3, HS3ST1, CNOT4, BTBD19, MCM3AP, ATP6V1C1, CAVIN3, CLINT1, PSEN2, EPHA2, OTOP1, SLC67A2, AADAT, SLC4A4, RUNX3, ACTL9, SRC, PLEKHO1, CDKN2C, MAP1LC3A, SLC16A3, FBXL5, PRR3, TSC22D4, LSG1, EFNA1, PLCG1, ARHGEF15, FDPS, LIMCH1, ETHE1, ZGPAT, CPNE7, DUSP1, PXDC1, HOXC9, RPSA, SLCO4C1, AGFG2, DCHS2, CACNA1G, PTPRH, CPA2, RBFOX3, TADA2B, CD19, METAP2, UCKL1, UBE2F, CRISP2, MEIS1, FAM222A, KRT72, APBA2, TPTE2, BMS1, CCDC146, TSNAX, HBZ, ARHGEF7, LDHA, MBLAC1, CHRM1, CYSLTR2, BICDL1, FEZ1, RRS1, TPK1, ZBED4, OLIG2, PRXL2B, RUSF1, SKIL, OSR2, TNRC18, FBXL16, SCAF4, ANGPTL2, ZNF787, DSC2, TMEM100, DPM2, KLF13, SLC38A2, NOS2, HLA-DOA, PRDM16, PARD3, STOX2, RACGAP1, EFNA5, TBC1D23, LRRN4CL, ANXA6, OLFM4, MEGF6, ADAP1, PTPRT, PRKN, RDH5, SETD1B
Column: epi-11-1487-s2.xlsx-Table_S8-Table_S8_Genes_with_at_least_one_significant_FDR_0_05_CpG_site_in_both_newborns_PACE_and_adults_CHARGE
Caption: Click here for additional data file

Genes (138): POLR1C, PSKH2, CDK5R1, TMCO6, LAIR2, SRF, ZBTB49, ZNF184, CNOT3, NR1D1, KPNA4, ZNF273, PCDHGC5, C1QTNF12, DRAXIN, CILP2, PDXP, ZBTB34, S100A13, H1-1, ATAD3B, TRIP6, CSNK2B, ZNF3, EIF2B2, PUSL1, PPP2R1B, CD79B, ZBED8L, SOD2, SKI, TPPP, ZDHHC11, ID3, ANGPTL6, CPTP, WDR47, TMEM167B, TNFRSF18, NDUFA6, LRPPRC, LILRA3, FBRSL1, BCL9L, ZCWPW1, CD86, TRIM27, TCTA, TMEM97, GCH1, PCDHGA7, CATSPER2, LBX2, KIF22, NUP43, NLRP2, ZBED11, ARCN1, ASPHD1, ZKSCAN4, FAM184A, C21orf58, SHISA8, COPS6, TM7SF2, PCDHGA2, HMGCL, PLVAP, SNAPIN, RPS6KL1, TAF8, TMEM14B, TSLIG2, CENPM, OSCAR, AP3S2, OPRD1, COX6B1, ARPC1B, RPS2, TCF20, DCAF7, PCDHB13, GPATCH2L, PHETA2, TCL1B, PRMT7, PLAC9, GNB4, NAAA, LILRA4, PPP2R5B, YWHAG, PEX10, DCHS1, TFAP2E, ELMO3, LOXL3, TNFRSF14, MCM9, LILRA6, KLHL17, SEBOX, DEGS1, NDUFB5, FBXO28, BRSK2, PTK7, MBOAT7, AGRP, SLC12A9, SCNN1D, EIF5A, RBAK, XPO5, TRIM46, C6orf47, TSEN34, PSRC1, PCMT1, PSMA8, FAM24B, LILRB2, TNNT1, CCDC34, MYADM, INTS3, LILRB3, B3GNT9, FASTKD1, CEPT1, AFDN, CFAP70, ITGA2B, AHNAK, FOSL1, CDIN1, KMT2B
Column: epi-11-1487-s2.xlsx-Table_S11-Unnamed_2
Caption: Click here for additional data file

Genes (309): MICB, PLXNB2, PPCDC, WFDC3, SCAMP2, WDR24, VARS1, CCNL2, HAGHL, MEST, SPG7, DDB1, TRIM8, TMEM239, ACAP3, GATA3, SNAPC4, ABHD17A, GLT8D1, PEX10, MICOS10-NBL1, ISLR2, RBM28, KRTAP5-4, CHDH, CDCA5, POLR2E, NAP1L4, TTYH3, SPPL2B, RASGRP2, GPAA1, NADK, SYNGR3, PCGF3, OR4X2, SNPH, DNHD1, HK3, MSH5, ITLN1, INPP5E, ZNF317, CLPSL1, TNNT3, PNMA1, CACNA1I, PIK3R6, LY6G6D, ZNF778, ISOC2, SCRN1, PRDX5, HAGH, GFER, DEXI, TMEM204, ITGA5, MCFD2, TNFSF13, CD2BP2, TIPIN, CSK, CDC42BPB, LMF1, NRN1L, SLC67A2, ARRDC1, ADAP1, ZC3H3, CHMP1A, TMEM115, MIEF1, IL32, TPST1, GNL3, TMEM120B, SEC16A, SEL1L3, XPNPEP1, NCOR2, DEFB129, CLK3, KMT5B, PIGU, ATP6V1G2, PIEZO1, CCDC127, DDR1, GRK2, APOM, FGFBP2, MIDEAS, BHLHE23, LRRC14, LTBR, PGP, TKFC, IL1R2, PTPRCAP, PRXL2B, CERS5, KLHDC4, RNF157, RASSF7, TAB1, TNXB, CRTC1, VSIG8, GPANK1, TNNI2, HLA-E, CTBP1, COX14, ASCC1, KCTD5, CEP41, SLC25A25, SFXN3, FAM163B, CYP1A2, RUSF1, KCNQ2, ACOT8, ITIH4, PTP4A3, HLA-B, PKP1, ANKRD54, SYNGR1, SLC39A1, FAAH, ARPC1A, PPP2R5B, ATP1B2, SLC7A7, TRPV6, PCTP, PTCD3, PBXIP1, RPS18, HGF, DDX39B, GRK5, VWA7, AFTPH, BAG6, RASSF5, ALMS1, ZSWIM1, ZBTB9, METRN, RHOT2, STOML1, IFITM1, ZFAND2A, FBRS, MAP4K2, ACOT1, NDUFAF3, SLC43A2, AGER, NCDN, DVL1, CPNE7, IFITM2, LTA, BTBD2, CYP21A2, ATP1B1, CBX7, FBXL16, HMBOX1, YIPF1, CPXM1, MSRB1, PIK3R5, SYTL3, TAS1R3, NR2F6, LRCOL1, TNFRSF14, CIRBP, TACC3, TSSK4, HSD17B8, MVP, ABHD16B, ZBTB21, PRMT5, PIGQ, FKBP11, EFNA2, SLC39A9, BST2, TNFRSF1A, UBAP1L, GALNT2, SEPHS2, DGKQ, RBM23, TSC2, ABCC3, PKD1, MFHAS1, MEN1, CAPNS2, PRSS56, KIFC1, FEM1B, PITHD1, ECEL1, FOXP4, PROM2, SIGIRR, SBNO2, DUS1L, RAB11FIP3, CYP8B1, TMEM50A, ZNF880, UFSP1, TAPBP, RPS6KB2, CAPN15, EPPK1, MOB3A, MICOS10, C4B, FGFR1, GKN2, ZSCAN18, RNFT2, TXNIP, DRD4, LY9, LRFN2, PPIH, FBXO31, CCDC97, IRF7, POLR3GL, CCDC69, RPL3, HAUS4, EXOC2, FCHSD2, CEND1, TIGD5, PDCD6, ZMYND15, PLBD2, CBLN3, FMNL1, MICA, MARCKSL1, ZG16B, COX6B2, CFAP119, EDEM2, ZNF410, RAB40C, AK4, CLCN2, CDKN1A, NRSN2, GNGT2, PCBP4, TK1, EPHB6, FHL2, ZNF132, HERC3, RHBDL1, MKNK2, ATP6V0A1, HSPA1A, CD68, RXRB, SEC14L1, MBOAT7, LZTS2, TNFSF12, JMJD8, HSPB9, R3HDM4, BEGAIN, CPA5, PPP1R18, STAT5A, EGFL8, TSPOAP1, BICDL2, SIGLEC10, HNRNPUL2, GBA1, IFT140, MAPK11, INSYN1, DECR2, CHAMP1, NELFE, FTL, RPP25, IFITM3, AMFR, LMAN1L, TAGLN2, PASK
Column: epi-11-1487-s2.xlsx-Table_S12-Unnamed_2
Caption: Click here for additional data file

Genes (622): SPIRE2, AMIGO1, EEF1D, SSBP3, CFAP68, CD180, CCDC102A, EIF2B2, PRPF31, GPRIN1, POFUT4, LILRA5, ZNF584, IKZF3, SNAPIN, DHRS3, VSIG10, PPA2, SLC41A3, TRIM28, ZNF649, EIF3G, NBPF3, LRRC42, ACSF2, S100A13, DAAM2, ANPEP, DDR1, SV2B, CD3E, COL9A3, PCIF1, PSMA8, CEP85, MRM2, TCF25, INTS10, P2RY11, AP1B1, NLE1, CBFB, TNFRSF4, HPCAL4, LY6G5B, STAG3, ERGIC1, NR5A1, SLC17A9, NUDT1, IRF8, THOC6, CYP2D6, ZBTB18, PCOLCE, ZP3, IK, ZNF496, UGT2B11, CNPY4, HLA-B, SDF4, SLC39A11, RPS5, DPM3, EHD4, ZNF641, ARPC5L, GIPC1, FN1, FGFR1, EVA1C, DRAXIN, RPS2, GATAD2A, TAF7, FZD2, PLEKHH2, LTBP4, ADCK1, PLEKHG3, AJM1, SOX15, TNNI2, HES4, HOXB4, ZNF571, SFRP5, CYB561D1, PHLDB2, SS18, PLEKHF2, MAP3K10, QPCTL, RPS21, OLFML2A, CHTOP, USP40, ZNF165, GPER1, SYNGR3, DBF4B, PLEKHA4, PFKM, ZSCAN25, SEC24C, SCAMP5, DISP3, NDST1, ZNF304, SLC16A10, PTGDS, CUZD1, ZGLP1, NLGN2, TMEM97, DNAJA4, UBE2M, CLDN15, SPATA32, DNAJC18, CFAP276, MZF1, CPA5, SNX15, PSTK, ZBTB21, TNF, PTGR2, PPP1R3E, SSC4D, YWHAG, ZNF669, ANKRD9, DTX2, HEXD, DMPK, GARIN1A, RTKN, TMC4, ZSCAN29, ARHGAP44, CCR4, MYCBPAP, NDUFS8, ZNF683, TNFRSF18, CD40, ZNF793, ZNF567, ZNF541, NCOA7, BMPR1A, GSE1, ARRDC2, DYNC1LI2, LSS, KCNQ1, CCDC47, PHPT1, SERTAD3, ZNF383, SLC22A16, CXCL9, PCDHGA6, ZNF350, C2CD2, CYP4F12, NME3, CD52, TFR2, SNX8, CRYBG2, REG4, CNKSR1, NYAP1, PELO, HLA-DMB, SNW1, POU5F1B, ICA1, NOS3, CD59, AFDN, WDR6, SCNN1D, LAIR2, SERTAD1, C1orf174, PVRIG, C3orf62, EFHD1, PGBD1, LENG1, CMTM2, MRPS34, INTS5, MSL1, KIR3DL1, MOCS1, CD3D, CRADD, ABCA2, CSGALNACT1, TAF1C, TRIT1, FANCD2, PAXX, ABHD10, STX18, PHETA2, C8G, SLC12A9, UBXN11, INTS8, ZKSCAN4, VDR, GEN1, ANKRD27, PTPRH, RRS1, MTARC2, POLM, MAZ, PBLD, SLC27A5, ADHFE1, MKNK1, ZFP82, MTFMT, MEGF6, FAM161B, ZNF529, TMEM63C, ZNF875, EGLN2, GID8, RAB43, PGF, PROCA1, PCDHGB6, UEVLD, ZNF783, TSPAN3, UNC119, C6orf47, FHL2, IL24, GUSB, UMODL1, NTN5, LAT2, DNMT1, RPL11, KIR2DL1, FBXL8, ZNF311, COQ6, IL17RC, ELAC2, ITPRIPL2, PDCD7, NAAA, PCYOX1L, FAHD1, PPL, COX5A, TAF8, MAPKAPK2, IGIP, SCN8A, SRRT, FTSJ3, TLR10, TSEN2, ZSCAN9, CYP3A5, TAS1R3, HSDL1, METTL14, CDK10, LBX2, COX17, DBP, NUTM2B, PCP2, MYCL, PKD1L1, ATG7, TCIRG1, IL16, LCNL1, IFT25, MEPCE, NCR1, FAM234A, MAPDA, SNAP29, TRAPPC2L, EFNA1, FAM114A1, MT1E, FCMR, MRPL10, TMEM208, TRIM6, CCRL2, IFT80, MAST4, S100A1, KCNH2, KIR3DL2, ZSWIM8, RPLP2, MAPK7, ADGRG5, CRELD1, NAPRT, MRPL20, ENOSF1, DDO, C2CD2L, UBASH3A, ZNF613, PFKFB4, WSB2, DUSP8, HAGH, H1-7, PDCD1LG2, ASIC3, TSSK6, MICA, BRK1, SPTB, RPL18A, DDX39B, TRIM27, EPS8L1, ZSCAN16, CES2, UBIAD1, AGFG2, NPDC1, SIAE, CCDC71, SPATA2L, MT2A, ZBTB12, AMIGO2, SPATA24, EME2, LMO7, FCHO1, PADI2, S1PR5, IRF2BP1, IDO2, METTL2B, TSC22D4, GSTM2, FBXW5, MLLT3, TNXB, NDUFA13, SPTBN5, DEF8, WDR54, ZNF263, SSU72, PCSK5, FHOD1, PYCR3, ZNF174, LYAR, ALS2CL, STARD5, ZNF577, PCDHGA10, NUB1, CES4A, TRIP4, NRSN2, ATAD3C, LYNX1, OPA3, PLCD3, PPARG, TLR1, MXRA8, MASTL, MCCC1, CCR5, MYO7B, SPATA20, GRPEL2, PTX3, RDH13, WDR88, CHMP2A, PPIE, MFN1, ZKSCAN3, ZNF132, CYB5R5, ARPIN, SPOCD1, ZSCAN26, EFEMP2, POU5F1, B3GALT6, LEP, LENG8, BRF2, SLC22A17, USP13, LILRB1, ACTR2, SYDE2, CLMB, TCAF1, EPHB4, ASB16, SIPA1L3, NACAD, HOXB3, KLF3, AP3S2, ARHGEF4, DSCC1, TBKBP1, ALOXE3, ABCC5, CLTCL1, NIPSNAP3B, MLH3, ISG20L2, MC1R, TMPRSS3, CD48, POLDIP2, PEX11A, KIF7, P2RX6, FAM219B, COX4I1, CEP89, PPARGC1A, PIGS, YJEFN3, TLCD1, ACYP1, MIB2, MIOX, TRIM22, OLFM2, MTHFSD, CDKN2A, ITPKC, PILRB, MAD1L1, LY6G6F, ATP6V0E1, ZSCAN12, ATP5MC3, SPN, HCN3, KIR2DS4, BBS2, FANCA, DNAI3, RNF157, SH2D3A, KIF22, CLIC1, RAF1, PLXNB1, TMIE, CD244, POP7, ADAM11, NLRP7, IGFBP3, TMEM59, CATSPER2, CEP68, CACNG8, ALDH3B1, LOXL3, SLC25A15, NLRP2, HCST, WDR86, ATG9B, UPK3B, EHMT2, PCDHGA7, ICAM2, ASCL2, KDF1, ABCG1, VPS9D1, ZNF585B, RAB11FIP5, RAB4B, ARIH2, MOSPD3, COL18A1, MTMR14, SPTLC2, CTSW, PILRA, HLA-DQB2, ATAD3A, DIP2C, AMT, GABBR1, BMP8B, COL6A3, DCHS1, TRIM5, ZNF318, MRPL18, SERPINB8, TMEM209, ZCWPW1, KCNA6, SRPK2, ADGRG1, IL10RA, POLR2D, IGSF22, TRPM5, PRKCH, MAPKBP1, ZNF260, RABEPK, ANGPTL6, KIR2DL3, AGO1, CMTM3, SHFL, SOX12, NDUFAB1, GPATCH1, QRICH1, NUMBL, MKRN2, SERPINB10, TATDN2, CCNL2, VWA7, SEMA4F, PROB1, LTA, PSD4, ZC2HC1C, TMEM39A, TYMS, SERPINI1, SCAMP2, FAM171A2, ZNF300, TK2, MLKL, GIMAP5, GIMAP1, ADGRA2, ADPRH, ZBTB6, CD81, USO1, PSRC1, PCED1B, RER1, PPAN, MROH6, RPS6KL1, SLC1A4, DHDDS, SLC25A16, GDPD5, TNNT3, PDE8B, JPT2, RNF112, RBM28, GAL3ST4, YIPF1, ILDR1, MAMDC4, MAP3K3, E2F4, TPPP, SMDT1, GZMB, TBC1D30, BSCL2, SERINC2, TNNT1, LRCH4, TTC9C, WSCD1, MAP1A, NDUFA3, MPP2, TARS1, PEAK1, HOXB2, WDR55, ASL, UBAP1L, C1QTNF12, USP54, PPP1R35, DVL3, CD3G, EXOC3, PLIN1, CD86, RTN1, AMPD2
Column: epi-11-1487-s2.xlsx-Table_S17-Unnamed_1
Caption: Click here for additional data file

Paper: PMC6836223 (part 3 of 5)
